Source: Rummagene, which extracts columns of genes from supplementary tables. Genes are given as human symbols even where the study used another organism, and not in the table's order.

Genes (6): UBA7, ACKR2, CENPX, DIO3, MAB21L3, DIO2
Column: main.nxml--Data
Caption: it with other similar compression mechanisms. The result found from the experiment tabulated in **Table 4**  Compressed data using different techniquesRLED1D2D3D4D5D6D7D8D9D10

Paper: PMC9529588
